Paper: PMC10807379
Gene lists read by software from the paper's tables and supplementary files (Rummagene). Names were converted to human gene symbols, whatever the organism studied; row order is not kept.

Column: apinj_v8i1e50703_app1.pdf-1-Unnamed_0
Genes (8): RPS15 RPS13 RPS19 RPS21 RPS20 RPS18 RPS17 RPS16
